Paper: PMC7545862
Gene lists read by software from the paper's tables and supplementary files (Rummagene). Names were converted to human gene symbols, whatever the organism studied; row order is not kept.

Column: 12864_2020_7107_MOESM8_ESM.txt--HGNC_ID
Caption: VCF files are publicly available on the European Variation Archive platform under the Project PRJEB37**8**  Additional file 8
Genes (222): ABCA13, ACBD6, ACTA2, ADAM28, ADAMTSL1, ADAMTSL3, ADGRA2, ADGRB3, AFF3, AGBL1, AGBL2, AKAP13, ALDH1A3, AMMECR1, ANO9, ARAP1, ARB2A, ARHGEF38, ARMH2, ATP10A, ATP9A, BCL9, BRD10, BTBD8, C11orf65, C16orf89, C2orf78, C6orf132, CACNA1C, CACNG4, CACTIN, CAMK1D, CBFA2T3, CCDC192, CCDC86, CDK15, CELF2, CFAP74, CFAP77, CIRSR, CKLF, CLIC5, CMSS1, CNBD1, CNGB3, COBL, COL28A1, CPLANE1, CRACR2A, CTDP1, CYS1, DACH1, DEFB134, DGCR2, DLG2, DNAH11, DNAH3, DNAH6, DNAJC21, DST, EFCAB8, EFR3A, EGLN2, ENOX2, EP300, ERBB4, ERN1, FAM110C, FBXL19, FBXO46, FMN2, FOXK1, FRAS1, FZD9, GFOD1, GFY, GPAT4, GPSM3, GRID2, GTPBP6, H1-4, H1-6, H2AC21, H2BC26, H2BC3, H3-4, H6PD, HDGFL2, HDX, HHAT, HIBCH, HLA-DOB, HMCN2, IL1RAPL2, IL36A, IMMP2L, IMPG1, INCENP, ITPKB, JMJD8, JOSD2, JRK, KATNIP, KCNIP3, KCTD8, KLHL30, KMT5B, LCN12, LGR6, LRCOL1, MAML1, MCTP1, MGMT, MPG, MSI2, MYO9A, MYPOP, NAALADL2, NBAS, NCBP2AS2, NCCRP1, NDUFAF8, NHLRC4, NKAIN3, NMNAT3, NOL4L, NOTCH2, NRXN3, NXPE4, OPHN1, OR10G6, OR10J1, OR11H4, OR14A16, OR2T1, OR56A5, OR6A2, OR8I2, PARN, PAX7, PDPK1, PHLDA3, PIAS2, PLPP7, PPFIBP2, PSCA, PTPRN2, PVR, PXDN, PXYLP1, RAC1, RANBP17, REC114, RFTN1, RIMOC1, RIPOR1, RNF227, RPH3AL, RTL8C, RUSF1, SCCPDH, SDR42E2, SEC14L6, SFXN5, SHLD3, SKIC2, SLC30A8, SLC6A18, SLC9A1, SMARCC1, SNED1, SNTG2, SNX13, SORCS2, SPACDR, SPMAP2L, SPNS3, SPPL2C, SPTBN2, SRL, SRRM2, STK32B, STPG2, STUB1, SUSD5, SYT14, TARBP1, TBC1D8B, TCF7L1, TECPR1, THBD, THSD4, TKT, TMEM121, TMEM95, TMPRSS12, TMTC2, TPT1, TRAK1, TRIM39, TRIP11, TRMT61B, TSC22D4, TSPAN9, TTBK1, UBAP1L, UBE2QL1, UBTF, ULK4, VPS13B, VTI1A, WASHC3, WDR35, XRCC1, YAP1, ZKSCAN5, ZNF226, ZNF383, ZNF385D, ZNF454, ZNF529, ZNF646
